Paper: PMC5816396
Source: Rummagene, which extracts columns of genes from supplementary tables. Genes are given as human symbols even where the study used another organism, and not in the table's order.

Column: 12885_2018_4077_MOESM4_ESM.docx-0-Simbol
Caption: The program Blastn was run for 9**4**  Downregulated genes in head and neck tumors according to the analysis of the ORESTES dataset. (DOCX 15 kb)
Genes (60): ACTA1, ANXA6, AQP1, ARF4, ARMCX3, ATF4, ATP2A1, BPIFB1, C1QTNF9, C6orf58, CA3, CCNI, CD36, CFL2, CKM, CLN8, DCN, DDX5, DUSP1, FBXO7, FHL1, FSTL1, GAPDH, GARRE1, GNAI3, GPX3, HMGB1, HMGN4, JAK1, LCK, LDB3, MYBPC1, MYH1, MYH2, MYH7, MYL1, MYL2, MYPN, NEB, NFE2L1, NRAP, P4HA1, PANK1, PER2, PHLDB2, QNG1, RAP2A, RIN2, RYR1, S100A11, SAR1B, SEC62, SLC25A6, STK4, TIMP1, TNNI2, TPM3, TTN, UBC, WDR26
